Paper: PMC3405771
Source: Rummagene, which extracts columns of genes from supplementary tables. Genes are given as human symbols even where the study used another organism, and not in the table's order.

Column: jm300687e_si_002.pdf-0-Gene_ID
Caption: jm300687e_si_002.pdf
Genes (22): ABCD2 ABL1 ACE ADA ADRB1 ADRB2 AKT1 AKT2 BACE1 BRAF CASP3 CDK2 COMT CSF1R CXCR4 DHFR DPP4 DRD3 EGFR ESR1 ESR2 UTP25

Column: jm300687e_si_002.pdf-1-Gene_ID
Caption: jm300687e_si_002.pdf
Genes (18): FABP4 FDPS FGFR1 FNTA GRIA2 GRIK1 HDAC2 HDAC8 IGF1R INHA JAK2 KIF11 KIT LCK MAPK1 NR3C1 NR3C2 PTK2

Column: jm300687e_si_002.pdf-6-Average_Standard_Deviation
Caption: jm300687e_si_002.pdf
Genes (24): BACE1 BRAF CASP3 CDK2 COMT CSF1R CXCR4 DHFR DPP4 DRD3 EGFR ESR1 ESR2 FABP4 FDPS FGFR1 FNTA GRIA2 GRIK1 HDAC2 HDAC8 NR3C1 PTK2 UTP25

Column: jm300687e_si_002.pdf-10-Gene_ID
Caption: jm300687e_si_002.pdf
Genes (34): ABCD2 ADRB2 AKT1 AKT2 BACE1 BRAF CASP3 CDK2 COMT CSF1R CXCR4 DHFR DPP4 DRD3 EGFR ESR1 ESR2 FABP4 FDPS FGFR1 FNTA GRIA2 GRIK1 HDAC2 HDAC8 IGF1R INHA JAK2 KIF11 KIT LCK NR3C1 PTK2 UTP25

Column: jm300687e.nxml--gene_ID
Caption: we chose a single X-ray structure to represent each target in docking studies (Table **2**)  Overview of Representative TargetsCP2C9CP3A4AA2ARADRB1CXCR4GRIA2GRIK1AKT1MK10MK14KIF11XIAPESR1MCRTHBPPARDFNTAHDAC8HIVINTKITHPARP1PUR2DPP4FA10LKHA4MMP13
Genes (15): ADRB1 AKT1 CXCR4 DPP4 ESR1 FNTA GRIA2 GRIK1 HDAC8 KIF11 MMP13 NR3C2 PARP1 PPARD XIAP
